Paper: PMC5029371
Gene lists read by software from the paper's tables and supplementary files (Rummagene). Names were converted to human gene symbols, whatever the organism studied; row order is not kept.

Column: v1.xml-Table_2-Unnamed_3
Genes (5): BCL11A FTO IGF2BP2 PRC1 TCF7L2
